Paper: PMC13804089
Gene lists read by software from the paper's tables and supplementary files (Rummagene). Names were converted to human gene symbols, whatever the organism studied; row order is not kept.

Column: v1.xml-Table_2-Family
Genes (9): RPL13, RPL13A, RPL14, RPL15, RPL27, RPL28, RPL36, RPS27, RPS3A
